Paper: PMC6102898
Source: Rummagene, which extracts columns of genes from supplementary tables. Genes are given as human symbols even where the study used another organism, and not in the table's order.

Column: 12885_2018_4750_MOESM2_ESM.xlsx-Sheet1-Gene_Symbol
Caption: miR targets (Fig. 4a). The number of predicted genes identified per miRNA ranged from 1**2**  Table S2. This table contains all genes predicted to be targeted and probability of binding their 3’ UTR for the set of 16 miRNA in Fig. 4. (XLSX 109 kb)
Genes (1776): AASS, ABCA1, ABCB10, ABCC9, ABCE1, ABHD13, ABHD2, ABI3BP, ABR, ACBD3, ACBD5, ACER3, ACP5, ACSL1, ACSL3, ACSL4, ACSM5, ACSS2, ACVR1B, ACVR2A, ADAM12, ADAM22, ADAMTS14, ADAMTS17, ADAMTS2, ADAMTS20, ADAMTS5, ADARB1, ADAT1, ADCYAP1R1, ADD3, ADGRB3, ADGRG2, ADGRL2, ADIPOR2, ADM, ADNP, ADPGK, ADSS2, AFF1, AFF2, AFG2A, AFG3L2, AFTPH, AGFG1, AGK, AGO2, AGO3, AGO4, AGPAT4, AHCYL2, AKAP6, AKIRIN1, AKR1B1, AKR1D1, AKT3, ALDH18A1, ALDH1A3, ALG2, ALKBH5, ALKBH8, ALS2CL, AMMECR1L, AMOT, AMOTL2, ANAPC16, ANGPTL1, ANKIB1, ANKRD13C, ANKRD29, ANKRD44, ANKRD45, ANKRD49, ANKRD6, ANO1, ANP32B, ANXA7, AP1G1, AP1S2, AP1S3, AP3D1, APBB2, API5, APPL1, AQP8, ARAP2, ARCN1, ARF4, ARFGEF1, ARFIP1, ARHGAP12, ARHGAP19, ARHGAP21, ARHGAP26, ARHGEF3, ARID1B, ARID4A, ARID4B, ARL3, ARL5A, ARL5B, ARMC8, ARNT, ARNT2, ARPP19, ARRDC3, ASAP2, ASB5, ASCL1, ASCL3, ASH1L, ASIC2, ASXL2, ATAD2, ATAD2B, ATE1, ATF1, ATF2, ATG13, ATG16L1, ATL2, ATMIN, ATOH7, ATP10A, ATP12A, ATP1B4, ATP2B1, ATP2B2, ATP6V1A, ATP6V1B2, ATRN, ATRX, ATXN3, ATXN7, AVL9, AZIN1, B3GALNT2, B3GALT2, B3GNT2, B4GALT1, B4GALT4, B4GALT6, BACH2, BAG4, BAG5, BAHD1, BAP1, BAZ1A, BAZ2B, BBOF1, BBX, BCAT1, BCL2L13, BCLAF1, BEND3, BHLHE40, BICRAL, BLCAP, BLMH, BLNK, BLTP2, BLTP3B, BMF, BMPR2, BNC2, BNIP2, BPNT1, BPNT2, BRAF, BRD1, BRD2, BRWD3, BTAF1, BTBD3, BTBD7, C1GALT1, C1QTNF6, C2CD5, CA3, CAAP1, CACNA1C, CACNA1D, CACNA2D1, CACNB2, CACNB3, CACUL1, CADM2, CALCR, CALU, CAMK1D, CAMK2D, CAMK2G, CAMKK1, CAMSAP1, CAMTA1, CAND1, CANX, CAPN3, CAPS2, CARM1, CARMIL1, CASC3, CASP3, CAST, CASTOR2, CAV2, CBFA2T3, CBFB, CBL, CBLB, CBX4, CBX7, CCDC126, CCDC141, CCDC178, CCDC3, CCDC47, CCDC80, CCDC82, CCDC88A, CCND2, CCNE2, CCNJ, CCNJL, CCNK, CCNT2, CCP110, CCSER2, CCZ1, CD226, CD247, CD274, CD44, CDC14A, CDC14B, CDC42BPA, CDC50A, CDH2, CDK1, CDK12, CDK14, CDK16, CDK17, CDK19, CDK6, CDKL1, CDON, CDS1, CDYL, CELF1, CELF3, CELF4, CELF5, CEP135, CEP20, CEP350, CEP68, CEP85, CEP97, CERS6, CFL2, CGN, CHAMP1, CHD1, CHD5, CHD6, CHFR, CHIC1, CHMP1B, CHST1, CHSY1, CHSY3, CHTF8, CITED2, CLASP1, CLCN3, CLCN4, CLDN1, CLIP1, CLIP3, CLIP4, CLOCK, CLTC, CMKLR1, CMKLR2, CMTR2, CNBP, CNIH4, CNKSR2, CNN3, CNOT4, CNOT6, CNOT6L, CNOT7, CNR1, CNTN4, CNTNAP4, COL11A1, COL12A1, COL15A1, COL19A1, COL22A1, COL2A1, COL3A1, COL4A2, COL4A5, COL5A1, COL5A2, COL5A3, COL9A1, COLGALT2, COMMD2, COPS2, COPS4, COPS8, CPD, CPEB1, CPEB3, CPLX2, CPNE2, CPNE4, CPSF6, CRACD, CRAMP1, CRBN, CREB1, CREBL2, CREBRF, CREBZF, CRIM1, CRISPLD1, CRYBG3, CSK, CSMD1, CSNK1G1, CSNK2A1, CSPP1, CTDSPL, CTNND2, CTR9, CUEDC1, CXADR, CXXC4, CYFIP2, CYLD, CYP51A1, DAAM1, DAB2, DAZAP2, DBT, DCAF17, DCAF7, DCBLD2, DCUN1D1, DCUN1D4, DCUN1D5, DCX, DDAH1, DDRGK1, DDX3X, DDX42, DDX5, DDX6, DENND4A, DENND4C, DENND5B, DENND6A, DEPTOR, DGCR8, DGKD, DGKH, DGKQ, DHX40, DIAPH2, DICER1, DIPK1A, DLG2, DLG5, DLL1, DMXL2, DNAJB1, DNAJC13, DNAJC27, DNAJC3, DNAJC6, DNASE1L3, DNMBP, DNMT3B, DOCK4, DOCK9, DOLPP1, DPP3, DPP8, DPY19L3, DPYSL5, DR1, DRC11, DSCAML1, DSEL, DUSP2, DUSP3, DUSP6, DUSP7, DUSP9, DYRK1A, E2F2, E2F5, E2F8, EAF1, ECT2, EDARADD, EDEM3, EDIL3, EDN1, EEA1, EFR3A, EGLN3, EGR2, EIF4A2, EIF4E, EIF4G2, EIF5A2, ELAVL1, ELAVL2, ELAVL4, ELF2, ELK1, ELK3, ELK4, ELL2, ELMOD1, ELMOD2, ELOC, ELOVL2, ELOVL4, ELOVL5, ELOVL6, EMC1, EML4, EML5, ENC1, ENOPH1, ENPP4, ENPP5, ENTPD5, ENY2, EOMES, EP300, EPC2, EPHA4, EPHB1, EPHB3, EPHX4, EPN2, EPSTI1, ERC1, ERCC6, ERI1, ERLIN1, ESF1, ESM1, ESR1, ETFBKMT, ETNK1, ETS1, ETV4, EXOC5, EXOC6B, EXTL3, EYA3, EYA4, F13A1, F2RL2, F3, FAM110C, FAM117A, FAM117B, FAM168B, FAM174A, FAM20B, FAM228B, FAM234B, FAM76A, FAM76B, FAM91A1, FAT3, FBN1, FBXL3, FBXL4, FBXL5, FBXO28, FBXO32, FBXO33, FBXO8, FCHSD2, FEM1B, FEM1C, FERMT2, FGD6, FGF12, FHIP1A, FHIP1B, FICD, FKBP1B, FKBP8, FLOT2, FLRT2, FMN1, FMNL2, FMO5, FMR1, FN1, FNDC3A, FNDC3B, FNDC5, FNIP1, FOXK1, FOXN3, FOXO1, FOXO3, FOXP1, FOXP4, FRS2, FRYL, FSD1L, FST, FXR1, FZD4, G3BP2, GABARAPL2, GALNT17, GALNT3, GAP43, GAPT, GAPVD1, GAREM1, GATA3, GATM, GCA, GCC2, GCH1, GCLM, GCSAM, GCSH, GDPGP1, GFI1, GFPT1, GIGYF1, GINS2, GK5, GLCCI1, GLG1, GMEB1, GMFB, GMIP, GNA13, GNG10, GNG2, GNG3, GNPDA2, GOLGA1, GOLGA3, GOLT1B, GOSR1, GPAM, GPC4, GPC6, GPCPD1, GPD1L, GPD2, GPR137C, GPR158, GPR17, GPR176, GPR37, GPRC5A, GPSM1, GRIA2, GRIA3, GRIP1, GRK6, GRM3, GRM5, GSE1, GSK3B, GSKIP, GTF2A1, GTF3C4, GTPBP1, GULP1, GXYLT1, GZMA, HACD2, HACD3, HACE1, HAO1, HAS3, HAT1, HBEGF, HBP1, HCFC2, HDAC1, HEATR5A, HECA, HECW1, HEG1, HELZ, HERC3, HHIP, HIC1, HIC2, HIF1A, HIGD1A, HINT3, HIP1, HIPK1, HIPK3, HMBOX1, HMCN1, HMGB2, HMGCLL1, HMGCR, HMMR, HNF1A, HNF4G, HNRNPA3, HNRNPD, HNRNPDL, HNRNPK, HNRNPU, HNRNPUL2, HOMER1, HOXA1, HOXA11, HOXA13, HOXB2, HOXB9, HOXC6, HP1BP3, HPS5, HPSE, HSDL2, HSF2, HSP90B1, HSPA13, HSPA5, HSPD1, HTATIP2, HUWE1, HYCC2, IAPP, IBTK, IFI16, IFT81, IGF1, IGF2BP2, IGF2R, IGFBP3, IGFBP7, IGSF11, IGSF3, IKZF2, IL1A, IL1RAP, IL34, ILDR2, IMPACT, IMPDH1, INO80, INO80D, INPP4A, INSC, INSIG1, INSR, INSYN2A, IP6K1, IP6K2, IPCEF1, IPO5, IPO7, IPO8, IQCE, IQGAP3, IRAG1, IRAG2, IREB2, IRF2, IRF2BP2, IRS1, ITGA10, ITGA4, ITGA6, ITGAM, ITGB6, ITGB8, ITPR2, ITPRID2, IVNS1ABP, JADE1, JAG2, JAK2, JAM2, JARID2, JAZF1, JCAD, JOSD1, KALRN, KANK1, KANK4, KAT6A, KBTBD8, KCNA4, KCNIP3, KCNK2, KCNK3, KCNK9, KCNQ5, KCNS2, KCTD13, KCTD20, KCTD5, KDELR1, KDM2A, KDM5A, KHDC4, KHDRBS3, KIAA0930, KIAA1191, KIF26A, KIF26B, KIF2A, KIF3A, KIF3B, KIF6, KLB, KLF10, KLF15, KLF4, KLF5, KLF6, KLHDC3, KLHL2, KLHL20, KLHL28, KLHL29, KLHL5, KLHL8, KMT2A, KMT2C, KMT2D, KMT5C, KPNA3, KPNA4, KPNA6, KRAS, KRIT1, KSR1, KTN1, KY, LAMC1, LAMP2, LANCL1, LARP4, LARP4B, LASP1, LATS2, LBH, LBR, LCLAT1, LCOR, LDLRAD3, LEF1, LGALSL, LGR4, LHFPL2, LHX2, LHX9, LIMD1, LIMS1, LIN52, LIN7A, LMAN1, LMBRD2, LMLN, LMO1, LMTK2, LNPEP, LNX2, LONRF1, LONRF3, LOX, LPAR4, LPGAT1, LPP, LRBA, LRCH2, LRIG3, LRP2, LRP4, LRRC32, LRRC8B, LRRN1, LRRTM1, LRRTM4, LSM12, LSM14A, LUC7L3, LYSMD1, MAB21L1, MACO1, MACROD2, MACROH2A1, MAGI1, MAMDC2, MAML2, MAN1A1, MAN1A2, MAN1C1, MAN2A1, MAP1B, MAP2K3, MAP3K1, MAP3K11, MAP3K12, MAP3K4, MAP3K9, MAP4K5, MAP7D1, MAPK10, MAPK6, MAPK8, MAPRE2, MARCHF6, MARF1, MARK1, MB21D2, MBD4, MBD6, MBNL2, MBNL3, MBOAT1, MBTPS2, MCC, MDM4, ME1, MECP2, MED18, MED26, MED28, MEF2A, MEF2C, MEMO1, MEOX2, MET, METAP1, METTL4, MEX3C, MFAP3, MFAP3L, MFSD6, MGARP, MGAT2, MGAT4A, MICAL2, MIDEAS, MIEF1, MIER1, MIER3, MIGA1, MINAR1, MINDY2, MIPOL1, MLF1, MLLT1, MLLT3, MLXIP, MMD, MMGT1, MMP24, MMS19, MOB1B, MOB3B, MOB4, MON2, MORF4L2, MOSPD2, MPHOSPH9, MPP2, MPP7, MPPED1, MPPED2, MPZL3, MRAS, MRPL32, MRTFB, MTCH2, MTCL2, MTF1, MTF2, MTMR12, MYBPC1, MYCN, MYH9, MYLIP, MYLK4, MYO1C, MYRFL, MYT1L, N4BP2L1, NAA15, NAA30, NAA50, NAALADL2, NANP, NAP1L5, NAPB, NASP, NAV3, NBEA, NCOA1, NCOA5, NDFIP2, NDRG4, NECAP2, NECTIN1, NEDD4L, NEK7, NELFA, NETO1, NEUROD6, NFASC, NFAT5, NFATC1, NFATC2, NFATC3, NFIA, NFIC, NHLH2, NHLRC3, NHSL3, NID1, NIN, NIPAL1, NIPAL4, NIPBL, NKRF, NLGN1, NLK, NLN, NNT, NOTCH1, NOTCH2, NOTUM, NPAS2, NPAS3, NPEPL1, NPTN, NPTX1, NR3C1, NRBF2, NRBP1, NRK, NRP1, NRXN1, NSD1, NSD2, NSMAF, NTRK3, NUCKS1, NUCLEOLIN, NUDT12, NUFIP2, NUMB, NUMBL, NUP153, NUP155, NUP37, NUP98, NUS1, NYAP2, OGN, OLFML1, OMA1, OPHN1, ORC4, OSBPL11, OSBPL3, OSBPL8, OSGIN2, OTOGL, OTUD7B, OTULIN, OXCT1, OXSR1, P4HA2, PABIR2, PACS1, PAFAH1B1, PAG1, PAIP1, PAIP2, PAK2, PAK3, PAK5, PAK6, PALM2AKAP2, PALS1, PAN3, PAQR3, PAQR9, PARD3B, PARG, PARP11, PATJ, PAWR, PAX9, PBRM1, PC, PCDH17, PCDH9, PCDHA5, PCDHB14, PCLO, PCMT1, PCMTD1, PDCD10, PDCL, PDE10A, PDE4B, PDE4D, PDE5A, PDE6D, PDE7A, PDE8B, PDGFRA, PDIK1L, PDLIM5, PDXDC1, PDZD8, PEA15, PELI1, PER2, PGRMC2, PHAX, PHC1, PHC3, PHEX, PHF13, PHF19, PHF2, PHF21A, PHF6, PHF8, PHIP, PHLDB3, PHTF2, PI15, PI4K2B, PIAS2, PIAS3, PIGU, PIK3C2A, PIK3CA, PIK3CB, PIK3R3, PIKFYVE, PIP4P2, PIP5K1A, PITPNB, PITPNC1, PITPNM2, PJA2, PKNOX1, PKP4, PLAA, PLAG1, PLCB1, PLCH1, PLCL2, PLD6, PLEKHB2, PLOD2, PLPP1, PLS1, PLXNA2, PMEPA1, PMP22, PNISR, PNN, PNOC, PNRC1, POGLUT1, POGLUT2, POLE3, POLH, POLR3G, PORCN, PPARGC1B, PPFIA1, PPFIA2, PPIC, PPIP5K2, PPM1D, PPM1F, PPM1K, PPM1L, PPP1R10, PPP1R11, PPP1R13B, PPP1R3B, PPP2R2A, PPP2R3A, PPP2R5A, PPP2R5C, PPP2R5E, PPP3CA, PPP3R1, PPP4R3B, PPP5C, PPP6C, PPT2, PPTC7, PRDM1, PRDM15, PRDM6, PRICKLE1, PRICKLE2, PRKAA1, PRKAB2, PRKAG2, PRKCA, PRKCE, PRKD3, PRKX, PROSER1, PROX1, PRR14L, PRR7, PRRC2C, PRRG3, PRSS23, PRUNE2, PSAP, PSD, PSD3, PSIP1, PSMC6, PSMD11, PSMD14, PSME3, PTBP3, PTK2, PTP4A1, PTPN1, PTPN11, PTPN13, PTPN4, PTPN9, PTPRD, PTPRE, PTPRG, PTPRJ, PUM2, PURG, PXDN, PXYLP1, QDPR, QSER1, R3HDM2, RAB10, RAB11FIP2, RAB11FIP5, RAB18, RAB21, RAB31, RAB33B, RAB43, RAB5B, RAB8B, RABGEF1, RAD21, RAD21L1, RAE1, RAI2, RALGAPA2, RALGAPB, RALGDS, RALGPS2, RANBP1, RANBP3L, RANGAP1, RAP1A, RAP1B, RAP1GAP2, RAP1GDS1, RAP2A, RAP2C, RAPGEF2, RAPGEF4, RARB, RASA1, RASAL2, RASEF, RB1, RBBP4, RBBP5, RBBP7, RBBP8, RBFOX1, RBL1, RBM15, RBM20, RBM25, RBM26, RBM27, RBM46, RBMS1, RBMS3, RCAN3, RCOR3, RDH11, REEP3, RELN, REPS2, RERE, REST, REV1, RFX3, RFX4, RFXAP, RGS17, RGS5, RHBDD1, RHEBL1, RHOBTB1, RHPN2, RIC1, RIC8B, RICTOR, RIF1, RIMKLB, RIMS3, RIMS4, RIN2, RIT2, RLF, RLIM, RMND5A, RNASEL, RNF111, RNF138, RNF144B, RNF145, RNF168, RNF169, RNF182, RNF185, RNF19A, RNF216, RNMT, RO60, ROBO1, ROCK1, ROGDI, ROR1, RORA, RORB, RPRD2, RPS6KA3, RPS6KA4, RPS6KA5, RPS6KB1, RPUSD3, RRAGC, RRAS, RRAS2, RRBP1, RS1, RSBN1, RSF1, RSPO2, RSPRY1, RUFY3, RUNX1T1, S1PR1, S1PR3, SAMD4A, SAMD8, SAMHD1, SAR1A, SARM1, SBF2, SBNO1, SBSPON, SCAF11, SCAMP1, SCD, SCD5, SCG3, SCHIP1, SCN3B, SCN8A, SCYL2, SDC1, SDC4, SDE2, SEC24A, SEC24C, SEC61A2, SEC63, SECISBP2L, SEL1L, SEL1L3, SELENOF, SELENOI, SELENOK, SEMA3C, SEMA4C, SEMA5A, SEMA6D, SENP2, SEPSECS, SEPTIN7, SEPTIN8, SERINC5, SESN3, SESTD1, SETX, SFR1, SFRP1, SFT2D2, SFXN1, SGCD, SGK1, SGMS1, SGO1, SGPP1, SGSM2, SH2D1A, SH3BP1, SH3BP4, SH3RF3, SHE, SHISAL1, SHPRH, SHROOM2, SHTN1, SIAH1, SIDT2, SIK1, SIKE1, SIN3B, SIPA1L2, SKIL, SLAIN1, SLAIN2, SLC11A2, SLC12A2, SLC15A1, SLC16A1, SLC1A2, SLC24A2, SLC25A15, SLC25A24, SLC25A29, SLC25A36, SLC25A37, SLC25A44, SLC25A5, SLC25A6, SLC28A3, SLC29A2, SLC29A3, SLC2A11, SLC2A13, SLC2A4, SLC30A9, SLC31A1, SLC31A2, SLC35E1, SLC35F5, SLC38A11, SLC38A2, SLC38A3, SLC41A2, SLC43A2, SLC44A1, SLC45A3, SLC4A10, SLC4A4, SLC4A7, SLC5A8, SLC60A1, SLC6A1, SLC6A5, SLC6A6, SLC6A8, SLC71A1, SLC7A11, SLC7A14, SLC7A6, SLC8A1, SLC9A2, SLC9A6, SLCO3A1, SLF2, SLITRK1, SLITRK2, SLITRK4, SLK, SMAD1, SMAD5, SMARCA2, SMARCD1, SMC6, SMG7, SMIM14, SMIM17, SMNDC1, SMOC2, SMPD3, SMS, SMURF2, SMYD4, SNAP29, SNIP1, SNN, SNX17, SNX2, SNX25, SNX30, SNX4, SNX8, SOCS5, SOCS7, SOHLH2, SORBS2, SORCS2, SOWAHC, SP1, SP4, SPARC, SPEN, SPG21, SPIN1, SPIN4, SPIRE1, SPPL2B, SPR, SPRED1, SPRED3, SPRY4, SPTLC3, SPTY2D1, SRGAP2, SRP54, SRPRA, SRRM1, SRSF1, SRSF3, SRSF6, SRSF7, SRSF9, SSX2IP, ST6GALNAC3, ST6GALNAC6, STAG2, STARD7, STARD8, STC2, STEAP2, STK10, STK35, STRN3, STX16, STX17, STX1A, STXBP5, SUCO, SUMO3, SUZ12, SV2B, SVOP, SYBU, SYN3, SYNCRIP, SYNJ1, SYNJ2, SYPL1, SYPL2, SYT1, SYT11, SYT3, SYT4, SYT6, SZRD1, TAF5, TAF9B, TANC2, TAOK1, TARBP1, TAT, TBC1D15, TBC1D23, TBC1D2B, TBC1D8, TBK1, TBL1XR1, TBPL1, TBX15, TCERG1, TCF7, TCP11L1, TECPR2, TENM1, TENM2, TENM4, TENT4B, TENT5A, TENT5B, TERF1, TESMIN, TET1, TET3, TEX2, TFAM, TFCP2L1, TFEB, TGFB2, TGFBR3, TGFBRAP1, TGIF1, TGM3, THBS2, THRB, THUMPD1, THY1, TIA1, TIPRL, TJP1, TLCD4, TLN2, TLR3, TM9SF2, TM9SF3, TMCC1, TMED10, TMEM106B, TMEM135, TMEM154, TMEM167A, TMEM169, TMEM178A, TMEM183A, TMEM229A, TMEM245, TMEM255A, TMEM260, TMEM33, TMEM65, TMEM94, TMOD2, TMTC2, TMTC3, TMX4, TNFAIP8, TNFRSF11B, TNFRSF1A, TNKS2, TNPO1, TNRC18, TNRC6A, TNRC6C, TNS1, TNS4, TOB2, TOM1L1, TOP1, TOPORS, TOR1B, TP53INP1, TP63, TPD52, TPPP, TRA2B, TRAF4, TRAK1, TRAK2, TRAPPC10, TRAPPC8, TRARG1, TRHDE, TRIM33, TRIM41, TRIM63, TRIM64, TRIOBP, TRNT1, TSHZ3, TSNAX, TSPAN13, TSPYL1, TTC19, TTC33, TTC9C, TTPA, TUBB2A, TUFT1, TULP4, TUT7, TVP23A, TWF1, TXLNA, TXLNG, TXNDC9, TYW5, UBASH3B, UBE2A, UBE2B, UBE2E1, UBE2G1, UBE2I, UBE2K, UBE2Q1, UBE2W, UBE4A, UBFD1, UBIAD1, UBL3, UBLCP1, UBN1, UBP1, UBR2, UBR7, UBXN7, UCN2, UEVLD, UGCG, UHRF2, UNC119B, UNC13C, UNC5C, URGCP, USF3, USP12, USP25, USP31, USP32, USP33, USP34, USP37, USP38, USP42, USP47, USP6NL, UST, UTP6, VAMP2, VANGL1, VAT1, VAV2, VAV3, VCP, VEGFA, VEZF1, VKORC1L1, VMP1, VPS13C, VPS26A, VPS4B, VRK1, VWA5B2, VWC2L, WAPL, WASF1, WBP1L, WDFY3, WDR33, WDR37, WDR44, WDR45B, WDR47, WDR48, WDR64, WDR75, WDR82, WEE1, WIPF2, WNK1, WWC2, XKR7, XPO1, YIPF4, YIPF5, YIPF6, YPEL1, YPEL2, YTHDC1, YTHDF2, YTHDF3, YWHAB, YWHAG, YWHAQ, ZBTB10, ZBTB18, ZBTB2, ZBTB25, ZBTB3, ZBTB33, ZBTB34, ZBTB37, ZBTB39, ZBTB4, ZBTB41, ZBTB43, ZBTB44, ZBTB47, ZBTB5, ZC3H15, ZC3H4, ZC3H6, ZC3HAV1L, ZC4H2, ZCCHC14, ZCCHC3, ZDHHC17, ZDHHC2, ZDHHC21, ZDHHC5, ZDHHC7, ZDHHC9, ZEB2, ZFAND3, ZFHX4, ZFP36L1, ZFP36L2, ZFYVE27, ZHX2, ZIC3, ZIC4, ZMAT1, ZMAT3, ZMAT4, ZMYM2, ZMYM4, ZMYND11, ZNF143, ZNF24, ZNF280C, ZNF280D, ZNF281, ZNF282, ZNF346, ZNF362, ZNF367, ZNF383, ZNF384, ZNF385B, ZNF436, ZNF445, ZNF462, ZNF503, ZNF512, ZNF512B, ZNF516, ZNF518A, ZNF608, ZNF609, ZNF644, ZNF706, ZNF711, ZNF800, ZNF830, ZNF875, ZNRF3, ZYG11B
